Paper: PMC7393167
Gene lists read by software from the paper's tables and supplementary files (Rummagene). Names were converted to human gene symbols, whatever the organism studied; row order is not kept.

Column: 42003_2020_1125_MOESM5_ESM.xlsx-common_genes_specific_isoforms-Unnamed_1
Caption: Supplementary Data 4
Genes (441): SSR1, ANKRA2, HBP1, DNTTIP2, TRABD, MAEA, ISG20, VAPA, LAPTM4A, EIF6, CXCR3, TAOK3, HSPD1, ENO1, RNF34, APMAP, TMX4, DAPP1, CCT6A, MPPE1, OARD1, VIM, NIBAN1, TXNIP, VNN2, MTERF1, RHBDD2, TECR, RAP1A, GSTO1, GCC2, MBD4, SNX1, DDX6, BAG4, RPSA, DCP2, YWHAE, MOB1A, NEMF, PRPF18, PADI4, TPM1, CCDC82, PGAP6, BIN2, UBA7, TREM1, BABAM2, PTPN12, RALBP1, PLSCR1, GOT1, SLA, NRBF2, MYLIP, TUBB, ARHGAP26, KRR1, PSMD6, SAMHD1, ZFP36L1, RPL19, HSP90AB1, NINJ1, TREX1, SNX6, NOL7, CCND3, PHF20, NCF1, SP110, RAB10, AKR1A1, CD160, ECHDC1, KATNBL1, MAP3K7CL, DENND10, TMEM50A, DSTN, ILK, POLD2, CD58, NSL1, PNRC1, PYM1, EIF2B2, DHRS7, EIF3D, CHLSN, ICAM2, AIG1, GNG2, CAP1, GCA, JAK1, WRAP53, FOXN2, TNFAIP8, TNRC6B, RIN3, RGS19, CAMK2G, BLVRA, BANF1, MS4A6A, CALHM6, RAD21, DHRS9, NSMCE2, ATIC, ZDHHC4, SDCBP, RAC2, RSRP1, CISH, DOCK8, CASP4, CWC22, ATF4, CACUL1, SBDS, MIS18BP1, UBE2R2, ANAPC16, SERBP1, LAPTM5, MXD1, ATP5PB, TNFSF13B, PSMD7, RABGAP1L, EVI2B, PPP1CC, TRAF3IP3, PKN2, MNDA, CTR9, CHD4, MMADHC, SELENOF, TMBIM6, TASL, SUMO3, TPD52L2, ARF1, GIMAP4, RPL5, CCR7, APOBEC3G, KDM5A, SEC14L1, SF3A1, CCDC92, LAMTOR4, RTCB, IKBKG, HGD, HCK, TRIM69, EEF1A1, PSMC3, CACYBP, PRMT1, ORMDL1, PNISR, PTPN23, RAB2A, EIF3K, HDLBP, CPTP, ARHGDIA, SNU13, CNPY3, AUTS2, UBXN1, MBD2, PDE4B, CARD19, BECN1, TXN2, DNAJA1, NAMPT, RPS3A, SH2D2A, ANKRD12, SPOCK2, SAMSN1, ARL6IP1, PARVB, USP10, WLS, PRKCB, C1D, IMPA2, HDDC2, BANK1, NKTR, USP15, SPOP, OTUB1, SMIM3, EIF3E, NCR3, PSMA1, TMLHE, GDI2, PPIA, VPS28, RESF1, CCT2, SF3B2, TCEAL8, XRCC5, APOL3, NQO2, LCMT1, HSPA1A, LAMP2, METAP2, RANBP1, MIIP, RNPS1, SDHC, CLEC1B, TCP1, RGS2, SF3A2, CEACAM4, EEF1D, BLNK, NAGK, SNAPC2, RNF145, ZCCHC17, PPP1R12A, PTGES3, RNF4, STAT1, YTHDF2, TMEM9B, TMCO1, DESI2, HIF1AN, RPL7A, TPGS2, SNCA, DCTD, GNAS, NFE2L2, RNF216, CD79B, YJU2B, BAZ1A, ARL6IP5, CTSB, TXLNA, CEP63, ARID4B, TFG, ADIPOR1, DNAJB1, PHGDH, DUSP11, KLF2, TPM3, KDELR1, CIRSR, DYSF, ZFAND6, PBRM1, SF3B1, PTPRC, MPHOSPH8, LYST, IL32, WIPI2, RPL4, UBE2L6, GSK3A, VCF1, PPP2R1A, CYRIB, USP3, SPARC, ACTR2, DEK, RPS19BP1, RBM22, LSM10, MTF2, PARVG, SMARCC2, EEFSEC, BRD2, TUBB1, SRP72, SARAF, INIP, ZC3H15, TPST2, FAM107B, CRBN, ILF3, PHAX, CD53, IST1, RNASE6, ZC3H13, IFIT2, CASP8, COA3, HNRNPA2B1, GNAI3, SLC25A37, AKAP9, MDH1, SQSTM1, MEA1, GSTP1, CD14, TLE5, STK4, CCPG1, PLBD1, RAB18, FYB1, GBP2, CLK1, XRN2, SMC4, HSPA5, FERMT3, JUNB, GBP5, ARHGAP15, ARPC2, ADSL, GNLY, WDR45, GSN, UXT, SPSB3, ATRX, DNAJC2, PLEK, CCNI, CD55, PTPN6, LRRFIP1, AOAH, PIAS1, AURKAIP1, NDUFA5, RALGAPA2, SNRNP27, SERINC3, TPT1, ZFP36, ELF1, PSME1, IFI16, MGLL, PLAUR, TMEM230, XBP1, GADD45B, H2AC6, STK17A, ZNF395, UFD1, GRPEL1, PSMA7, SAR1B, EIF3L, STMP1, SLC3A2, NT5C3A, IFIT3, TRAPPC5, AP1S2, ZMAT2, ANXA2, PDIA6, MEAF6, BNIP2, ID2, OTUD1, ACAP2, JAML, ING3, ACTR3, RCBTB2, GPR65, ZNF830, GLIPR2, CTSC, NPM1, EIF4E, GPN3, POU2F2, FAM89B, GIMAP2, RGS18, MX1, FDPS, CARD16, CAMTA2, CAPZA2, FMNL1, NOL8, OXA1L, SLTM, FTH1, CSNK1D, DHPS, BUB3, RBM34, AATF, KRAS, MYO9B, MESD, BRD7, PNRC2, RPS15A, TMEM123, BSG, EIF1, TCEAL1, IDH2, MIEN1, GTF3A, RAB13, REST, DNAJB6, MRFAP1, VEZF1, SINHCAF, SIGLEC7, ATP5MJ

Column: 42003_2020_1125_MOESM5_ESM.xlsx-equal_biased_ASI_list-Unnamed_1
Caption: Supplementary Data 4
Genes (617): MDH2, KRAS, B4GALT5, ITGB5, TNPO3, ASB13, ELP1, IFI27L1, ZFAND2A, RALGAPA2, ERMARD, FAM13A, COQ6, GSTZ1, GALC, APOL1, HOOK2, INO80B, IREB2, MAVS, MVK, NOXA1, ATP11A, ELAVL1, DBNDD2, TCF20, PIGC, CEMIP2, ROCK1, ABCB8, AP1S1, ZBTB35, RYK, RAB2A, BRD2, FAM219B, TNS1, MARK2, IPO8, KLF16, VPS11, FNIP2, SH3TC1, SLC38A10, TNFAIP1, NUP54, ACP1, CYP2D6, RAB37, AGFG1, PUDP, TMX1, DOCK2, MLEC, STOM, FXN, ATAD3A, CEP20, IGSF8, CCDC152, TNS3, ATP5MJ, CTTN, ELMO3, ZNF33A, TTC31, FAR1, BIRC6, USP19, MAGIX, KCNK6, TPM2, WASHC2C, BRF2, UBE2S, PARP4, DDR1, EIF4EBP1, MIDEAS, INTS8, ITPRIP, CCHCR1, SSR1, NAB1, PRRC1, RIF1, ZNF580, ZNF302, PHF2, LRRC61, TRAK1, SPRYD3, ARRDC4, CHCHD6, RBMX, MACF1, ECE1, PDCD6IP, ANKRD17, ZFP90, C2orf69, ELOB, MRPL54, GAA, ATP8A1, PLXND1, PLOD3, PPM1A, FNDC3B, PPP1R3B, SRGAP2, ERF, BCL2L13, CHTF18, DTX3L, AVPI1, HCCS, GOLGA5, MRPS24, WDR7, MXD4, DNAJC5, TMA7, AIMP1, PPIP5K2, LRWD1, ADA2, SUB1, ACSS2, RAB3D, ZNF598, UNC13D, MYADM, FAM162A, DGCR2, MED11, SPSB1, ATP9A, TMEM158, MRPS33, WDR73, TNXB, CTU2, RANBP2, KIF16B, DUSP22, MRPL44, MYO1E, METRNL, HLA-DOA, RFC1, CDCA5, OPA1, MZT2B, H2BC18, H2AX, BAIAP2, UBE2E1, UAP1, CSNK1G3, ST14, FBXL8, PLPP3, GADD45G, STX16, RBBP4, CERK, TSLIG1, KTN1, PI4K2A, ZDHHC5, CAV2, RHNO1, BSCL2, WDR62, NEMF, RPL31, GOLIM4, PLAAT3, SENP2, HJURP, ABCC6, GGT1, POLDIP3, TNPO1, UHRF1, AURKA, SDC2, SSR3, TPMT, TDG, TOMM34, MAPK9, TMEM231, MORF4L2, BTN3A1, RAB6A, RBM8A, DENND3, DHX38, FOXN3, GTF2F1, SMURF1, FSTL1, NLRC5, POLR1D, C1R, MPDU1, USP32, SLC39A4, ATOSB, ZNF875, TEN1, ANGEL1, GNA11, AP1M2, COX6C, CCL4, SCARB1, DNPH1, AP3S2, RGS5, RANGRF, NFE2L1, DHCR7, TP53I11, RWDD4, MBD6, ATG4B, AP3B1, MSC, ELOVL6, NUB1, TRAM2, RFC3, ALPK1, ETS2, ZNF324, CDK1, JADE2, TADA2B, MBOAT7, ZNF784, TGFBRAP1, LMBR1, SAP30L, PARM1, DDIT4, BTBD3, BCR, SSX2IP, ERLEC1, MYBL2, ATP6V1A, MAN2C1, SLC25A35, CUX1, ZNF701, ATP13A2, TMEM106B, HPS1, CDKN2AIP, ANKEF1, SRSF5, CTSL, HS6ST1, SLC37A4, TENT2, CD52, ATF3, NAA60, HLA-A, EXOSC3, RARG, BROX, NCOA2, CCND3, ARL8B, DYNLL2, GCSH, OXR1, MXD1, ACSF3, PDS5B, ZMYND8, SLC39A11, COA5, NCLN, CRACR2B, ZNF707, ICE1, AVL9, ULK3, NAPRT, CEP120, PITRM1, LAMP1, CANX, CNN2, XPO7, CD68, PSMB2, C5orf22, FOSL2, DNAAF5, TECPR1, URGCP, BBS9, GRK2, TOR3A, TCN2, ZNF444, TRPM7, COX19, DHFR, ARL5A, CLCN7, USP9X, PLPP2, LMAN1, GSTM4, STIM1, TXNDC11, CNTROB, MTDH, YRDC, RPP25L, FOXK2, DLGAP4, DPM2, BCKDHB, SNX21, PROCR, COL18A1, GMEB2, SACK1G, NFKBIE, TMSB10, RPS29, DPH3, TMCO6, PSD4, FXR1, CD82, ABCD3, PFDN1, ENTPD5, SLC25A4, TBC1D22B, DLG5, RIN2, TBC1D9B, SYNE1, TRIP6, NUCKS1, TIA1, MTNAP1, MCMBP, S100A4, PWWP2B, MYDGF, SF3B3, FAAP20, P4HA1, CTSF, TMEM167A, RAVER2, CXCL10, ATG16L1, ENDOD1, SYNCRIP, NDUFB4, CPLX1, SRPRA, PDPK1, SECISBP2L, PTGFRN, COPZ2, LSM7, HES4, ABCD4, DTYMK, CPD, HNRNPH1, DENR, NRP1, ALDH3A2, SERINC1, RREB1, PDIA4, OLFM2, SH3BGRL2, TNFRSF1B, CIAO3, MRPL52, DRG2, SMPD2, MRGBP, SLIRP, MAPK8IP3, TLE2, MAP3K2, HLA-DOB, B3GAT3, IRAK3, C6orf47, SCO2, RNF123, HLA-C, GINS2, PRKCZ, TJP3, SLC25A10, DDX52, C2CD2, TUSC1, AIFM2, CYB5B, C1orf159, EIF3B, AKR1C3, POMGNT1, PLEKHA3, ATG4D, BDH2, RPA1, PHYHD1, SNX19, ANO6, FKBP11, CNOT11, TCN1, NUP210, PYROXD1, ARAP1, ERAP1, HINT3, TYW1, IGFBP7, PPP2R5A, SEC62, ATM, LSM14B, PLOD1, PGAP3, WFS1, CALML4, NBPF10, PPP1R9B, SPINT1, PCGF3, KPNA3, MAP3K4, TMEM14C, C1QC, SPECC1L, CISD3, NECAB3, ABHD2, TSLIG3B, HS1BP3, ZFP91, AFG2B, PHACTR2, COMT, PIP5K1A, PSMB4, WASHC4, CSRNP1, UBQLN1, ZSWIM4, AMDHD2, ERAP2, USO1, AREL1, MIB1, RCN1, TMEM14A, UFL1, RBFOX2, GCC2, C1QA, GALNT2, PIEZO1, GCOM1, MAP7D1, TCF3, ELP5, ZNF579, COA6, IQCB1, PARP14, CEP350, ARFGAP3, SLC25A22, LARP4B, DHX37, KAZALD1, PGP, SESN1, RPS12, TCEA3, TRPM2, DNASE2, ZNF22, JRK, MTRR, GALM, HSPA1B, SETX, ZNF205, TMEM127, CROCC, SENP7, ANKRD11, UBAP2L, NAA38, GCNT1, GPR107, MED24, PBX1, ZNF224, AFG3L2, POMZP3, ZNF446, TMEM167B, MGST3, PPME1, ANXA7, MPST, MUS81, RASSF7, EPDR1, AP3D1, MANSC1, SH3PXD2A, TASOR2, CAST, UBB, PDIA3, CRTAP, SETD5, SEC14L1, ENGASE, DLST, CASP9, GAK, C1orf21, SLC45A4, KDM3B, PFKFB2, AGAP3, PAFAH2, HCFC1R1, MTM1, SFXN4, RPL13, GTF3C2, TOMM22, KLHDC4, LRPPRC, UNC50, MON2, TMC4, THAP5, IRF2BP2, NDUFAF4, MKI67, SLC66A2, BMS1, LLGL2, PRRC2C, NQO1, STK40, MOB3B, SEH1L, ZNF140, TMEM92, BTN3A2, DENND10, ADTRP, TUBB2A, MS4A4A, XPO1, NDUFB9, ENTR1, CPNE3, CAMLG, MEN1, HK1, WBP1L, RPUSD4, GPD1L, PNMA1, C6orf89, MRPS18B, ALDH2, MPZL1, PDGFRB, CDCA4, ETNK1, RXRB, FDXR, PAM, SERTAD3, MAP3K10, STAP2, ANKLE2, PERP, HCST, TMEM230, TYSND1, CALM1, AGFG2, NTAQ1, MAPK6, TRMT61A

Column: 42003_2020_1125_MOESM5_ESM.xlsx-ASI_comparison-Unnamed_2
Caption: Supplementary Data 4
Genes (42): ATG4B, HCST, MIB1, APOL1, CAV2, FNDC3B, MGST3, PTGFRN, TYW1, ZNF701, TCF3, SDC2, CANX, ITPRIP, DHFR, PYROXD1, SSR1, TOMM22, MYDGF, TXNDC11, GNA11, SRPRA, MVK, MZT2B, NDUFB4, DPM2, SPINT1, GCSH, RPUSD4, HSPA1B, USP32, STOM, IGFBP7, ANO6, CTSL, GADD45G, ETS2, NEMF, AIFM2, UBB, PDPK1, TUSC1
